Gene lists read by software from the paper's tables and supplementary files (Rummagene). Names were converted to human gene symbols, whatever the organism studied; row order is not kept.

Genes (398): ABCA1, ABCA12, ABCC4, ABHD14A, ACVR1, ACVR2B, ADAM10, ADAM17, ADCY3, ADCY9, ADGRA3, ADGRB3, ADGRG4, ADGRG6, ADGRL1, ADGRL2, ADORA2B, AGBL3, AGTR1, ALCAM, ALPI, ALPL, AMFR, ANK1, ANO6, ANO9, ANPEP, ANTXR1, APLP2, ATF6B, ATP11A, ATP13A3, ATP1B1, ATP1B2, ATP1B3, ATP6V0A1, ATP6V0A2, ATP8A2, ATRN, AVL9, BIRC6, BMP1, BMPR2, BSG, BST2, CACHD1, CACNA1A, CACNA2D1, CADM1, CADM4, CAMK2G, CASK, CD151, CD164, CD22, CD276, CD300LB, CD320, CD38, CD47, CD80, CDCP1, CDH2, CDH4, CDH6, CEACAM1, CELSR1, CELSR2, CEMIP2, CHD9, CHRM4, CHRNA3, CHRNB2, CLCN5, CLDND1, CLPTM1, CLU, CNGA1, CNNM2, CNNM4, CNTFR, CNTN3, CNTNAP2, COLEC12, COMP, CPD, CPM, CPT1C, CR1L, CRB2, CRYBA1, CSF1R, CSMD1, CTNS, CTSC, CXADR, CYP2U1, DAG1, DCBLD1, DCBLD2, DCHS1, DHX9, DISP1, DLEC1, DPP4, DPP6, DSC3, DSG2, ECE1, EFNA3, EFNA5, EFNB3, ELOVL4, EMB, EMP1, ENAM, ENG, ENPP1, ENPP3, ENPP4, ENTPD2, ENTPD7, EPCAM, EPHA2, EPHB2, EPHB4, EXTL3, F11R, F2R, F2RL1, F3, FAM234A, FGFR1, FLT4, FRRS1, FZD4, GABRA4, GAK, GALNTL5, GFRA1, GGT1, GGTA1, GLG1, GLP2R, GLRB, GNPTAB, GOLM1, GPAT4, GPC1, GPC3, GPR85, GRID1, GRIK1, GRIK3, GRIN2A, GRIN2B, HAS1, HAVCR2, HIGD1B, HMCN1, HS2ST1, HTR7, HTT, HYOU1, ICAM1, ICOSLG, IFNAR1, IFNGR2, IGDCC3, IGF1R, IGF2R, IGSF8, IGSF9, IL17RA, IL17RD, INSR, ITGA1, ITGA11, ITGA2B, ITGA3, ITGA5, ITGA6, ITGA8, ITGA9, ITGAV, ITGB1, ITGB5, ITPR2, JAG1, JAM2, KCNB2, KCNH1, KCNJ4, KDR, L1CAM, LAMA1, LAMP1, LDLR, LIFR, LNPEP, LPAR4, LRP1, LRP1B, LRP2, LRP4, LRP5, LRRC8C, LRRN1, LRRN4, LTBR, LY75, M6PR, MAN1B1, MBTPS1, MCOLN1, MEGF10, MFSD2A, MIA3, MME, MMP15, MOXD1, MPZL1, MRGPRF, MROH2B, MYCBP2, NBEA, NCAM1, NCAN, NCSTN, NECTIN1, NECTIN3, NELL2, NEO1, NFASC, NPC1, NPNT, NPR1, NPTN, NPTXR, NRP1, NRP2, NTRK2, NTRK3, OMA1, OTOF, P2RX7, PAM, PANX1, PCDH1, PCDH19, PCDH7, PCDHA5, PCDHGA12, PCDHGA7, PCDHGB5, PCDHGB7, PCDHGC3, PCSK9, PCYOX1, PDGFRA, PDPN, PECAM1, PIEZO1, PIGU, PLA2R1, PLPP1, PLXNA1, PLXNA3, PLXNB1, PLXNB2, PRNP, PROM1, PROM2, PRTG, PTGFRN, PTK7, PTPRC, PTPRF, PTPRG, PTPRJ, PTPRM, PTPRS, QSOX1, RHBDF2, ROBO4, ROR1, ROR2, ROS1, S1PR2, SC5D, SCARA3, SCARB1, SCARB2, SCN3A, SCUBE2, SEL1L, SEMA4A, SEMA4D, SEMA5B, SEMA7A, SEZ6L2, SIAE, SIRPA, SLC12A2, SLC12A4, SLC12A5, SLC12A7, SLC15A4, SLC22A23, SLC26A6, SLC29A1, SLC2A1, SLC2A3, SLC30A1, SLC34A2, SLC39A14, SLC39A6, SLC3A2, SLC43A1, SLC44A2, SLC46A1, SLC5A3, SLC6A6, SLC6A8, SLC7A1, SLCO3A1, SLITRK4, SMO, SMPDL3B, SORL1, SORT1, ST14, STIM1, STOM, STT3A, STT3B, STX1A, SULF1, SUN1, SUN2, SUSD2, SV2A, SYPL1, TACSTD2, TBC1D4, TENM4, TFRC, TGFBR3, THSD7A, THY1, TLL1, TLR2, TLR4, TM2D1, TM2D3, TM7SF2, TM9SF1, TMC5, TMEFF1, TMEM132A, TMEM150A, TMEM196, TMEM200A, TMEM87A, TMEM87B, TMEM9, TMEM9B, TMTC4, TNFRSF10B, TOR2A, TPBG, TPCN1, TPST2, TRAM2, TRANK1, TRPC6, TRPM3, TRPM4, TSPAN13, TSPAN15, TSPAN31, TSPAN6, TSPAN9, TXNDC15, TYRO3, UBE2J2, UNC5C, USH2A, VANGL2, VASN, VCAM1, VSIG1, VTI1B, WDR4, WNT5B, WNT7A, ZFTRAF1, ZMYM3
Column: mmc2.xlsx-ms_kcluster-symbol
Caption: Table S4. Protein Quantification and Clustering

Paper: PMC5768897
